Source: Rummagene, which extracts columns of genes from supplementary tables. Genes are given as human symbols even where the study used another organism, and not in the table's order.

Genes (1810): AADAT, AARD, AARS1, AASDHPPT, ABAT, ABCA3, ABCB9, ABCC2, ABCC3, ABCE1, ABHD4, ABHD8, ABI2, ABLIM3, ACACB, ACBD5, ACER1, ACER2, ACLY, ACO2, ACOT1, ACOT11, ACOX3, ACP4, ACRBP, ACSF2, ACSL1, ACSL5, ACSS1, ACSS2, ACTA2, ACTR2, ADAM11, ADAM12, ADAM15, ADAM22, ADAMTS1, ADAMTS15, ADAMTS17, ADAMTS3, ADAMTS7, ADAMTS9, ADAMTSL3, ADCK2, ADCY10, ADGRB2, ADGRL2, ADGRL3, ADM, ADM2, ADPRHL1, ADRA1B, ADTRP, AFAP1L2, AGTPBP1, AHCYL1, AHI1, AHNAK2, AHR, AIF1L, AKAP19, AKAP5, AKAP7, AKR1B1, AKR1B10, AKR1C1, AKR1C2, AKR1C3, AKR1C4, AKT1S1, ALAS2, ALCAM, ALDH1A3, ALDH1B1, ALDH1L1, ALDH3B1, ALDH4A1, ALDH6A1, ALDOC, ALG1L2, ALKBH6, ALOX5, ALPK3, AMOT, AMPD3, AMZ1, ANKDD1A, ANKFN1, ANKFY1, ANKLE1, ANKRD1, ANKRD13B, ANKRD22, ANKRD24, ANKRD46, ANKRD52, ANKS3, ANXA3, ANXA8L1, AOC3, AOX1, AP1AR, AP4S1, APBA1, APCDD1L, APLN, APOE, APOL3, APOL6, APOLD1, AQP6, ARAP2, ARB2A, AREG, ARHGAP11B, ARHGAP18, ARHGAP21, ARHGAP35, ARHGEF12, ARMH3, ARMH4, ARNT, ARPC5, ARRDC3, ASAP1, ASB9, ASCC2, ASF1A, ASF1B, ASIP, ASNS, ASPDH, ASS1, ATAD3A, ATAD3B, ATF6B, ATG10, ATG2A, ATIC, ATL3, ATP10D, ATP11C, ATP2A1, ATP6V0A4, ATP6V0D2, ATP6V1B2, ATP6V1C1, ATP8B2, ATRNL1, ATXN1, ATXN7L3B, AVPI1, AXIN2, AZIN1, B3GALT5, B3GNT9, B4GALT1, B4GALT6, BANK1, BAZ2A, BBC3, BBOF1, BCAN, BCL2, BCL7A, BCL7C, BCL9, BEND4, BEST2, BFSP1, BHLHE41, BICC1, BICDL2, BID, BIN3, BIRC3, BIRC5, BLOC1S2, BLVRA, BMP8B, BMPER, BNIP3, BORCS8, BRD3OS, BRME1, BTBD10, BTBD3, BTN2A1, BTN3A1, BTN3A2, BTN3A3, BTNL2, BZW1, C10orf90, C11orf86, C11orf91, C12orf75, C16orf96, C1QTNF12, C1QTNF6, C1orf115, C1orf21, C21orf91, C2CD2, C2CD4C, C2orf76, C3AR1, C5, C6orf120, C6orf62, C8orf76, CA14, CA2, CA8, CAB39L, CABP7, CACNA1B, CACNB4, CACNG7, CALB2, CALD1, CALHM5, CAND1, CAP2, CAPN11, CAPN12, CAPN15, CAPRIN1, CAPS2, CARD14, CARM1, CARMIL1, CARS1, CASD1, CASP1, CASP3, CATSPER2, CAV1, CAVIN3, CBLB, CBX5, CC2D2A, CCDC125, CCDC126, CCDC137, CCDC159, CCDC17, CCDC190, CCDC78, CCDC85B, CCDC85C, CCDC88B, CCDC92, CCL26, CCN3, CCNA1, CCNB3, CCNE1, CCNP, CCNYL1, CCR1, CCR2, CD151, CD164, CD177, CD1D, CD22, CD47, CD82, CD83, CDA, CDC37L1, CDC42EP1, CDC50A, CDCP1, CDH17, CDH23, CDH3, CDHR3, CDIPT, CDK11A, CDK16, CDK19, CDK6, CDKL5, CDKN1A, CDKN1C, CDR2L, CDS1, CELSR2, CENPH, CEP128, CEP20, CERS2, CFAP157, CFAP251, CGGBP1, CGN, CH25H, CHD5, CHD9, CHIC1, CHID1, CHKA, CHM, CHMP3, CHMP4C, CHMP7, CHPT1, CHRDL1, CHRM4, CHRNA1, CHRNE, CHST10, CHST11, CHST2, CHTF18, CILK1, CLCN6, CLCN7, CLDN23, CLDN3, CLEC16A, CLEC18B, CLIC5, CLIP1, CLMN, CLN6, CLSTN2, CLTA, CLU, CMPK1, CMTM4, CMTM6, CNN2, CNN3, CNOT8, CNPY4, CNTN1, COBLL1, COG6, COL11A2, COL12A1, COL15A1, COL16A1, COL4A1, COL7A1, COL8A1, COMT, COQ7, CORO1A, CORO1C, CPA3, CPD, CPQ, CREBL2, CREBRF, CREG2, CRELD2, CRIM1, CRISPLD1, CRYZ, CSF1, CSF2, CSGALNACT1, CST1, CSTPP1, CTHRC1, CTIF, CTNNB1, CTNS, CTSS, CTTN, CWF19L2, CXADR, CXCL1, CXorf38, CYFIP2, CYGB, CYP19A1, CYP26B1, CYP27A1, CYP2C8, CYP2J2, CYS1, DAB2IP, DAD1, DARS1, DARS2, DAZAP2, DCAF16, DCAKD, DCPH1, DDB2, DDHD2, DDIT4L, DDR1, DDX24, DDX51, DDX59, DDX6, DDX60, DDX60L, DENND5B, DENR, DEPDC7, DEPP1, DESI2, DEXI, DGAT1, DGKI, DHCR24, DHCR7, DHX58, DHX9, DIO2, DIRAS1, DISP2, DLL1, DLL4, DMBT1, DMGDH, DNAAF8, DNAH6, DNAJC11, DNAJC14, DNAJC18, DNAL4, DNER, DNM1, DOC2B, DOCK11, DOCK8, DOP1B, DOT1L, DPH3, DPH6, DPY19L1, DRAM1, DRC2, DRC3, DRGX, DRP2, DSC2, DSEL, DSG2, DSP, DTX4, DUSP18, DUSP3, DUSP5, DUSP6, DYNLT2B, DYNLT3, E2F1, E2F2, E2F8, EAF1, EBAG9, EBI3, ECHDC3, EDEM3, EDNRA, EDNRB, EEF1A2, EEIG1, EFEMP2, EFHD2, EFNB3, EGLN3, EHBP1, EHF, EHHADH, EIF4EBP2, EIF4G2, EIF5B, ELAPOR1, ELF4, ELMO3, ELMOD3, ELOVL6, ELOVL7, EMB, EMC10, EMC9, EMILIN1, EML2, EML4, EML5, EMP1, EN2, ENDOD1, ENDOV, ENG, ENOX1, ENTPD3, ENTREP1, EOGT, EPB41, EPB41L4A, EPB41L4B, EPHA4, EPHB2, EPHX1, EPHX4, EPPK1, EPSTI1, ERAP2, ERCC4, ERLIN1, ERMARD, ERV3-1, ERVMER34-1, ESD, ESM1, ESYT3, ETV1, ETV4, EVI2A, EXOSC1, EXOSC6, EXTL2, EXTL3, EZH1, F2RL1, F3, FAAH, FAM110B, FAM120A, FAM124A, FAM13A, FAM149A, FAM167A, FAM169A, FAM184B, FAM217B, FAM229A, FAM229B, FAM234A, FAM241A, FAM24B, FAM32A, FAM3C, FAM43A, FAM89A, FAM9B, FANCF, FANK1, FAS, FASN, FAT2, FBLN5, FBP1, FBXL14, FBXO27, FBXO28, FBXO30, FBXO36, FBXO45, FBXW10, FBXW10B, FBXW11, FBXW4, FBXW8, FCRLB, FECH, FEN1, FER, FEZF1, FGD1, FGD3, FGD6, FGF17, FGFBP3, FHOD3, FICD, FILIP1L, FITM1, FITM2, FKBP14, FLRT2, FLT1, FLVCR2, FLYWCH1, FMR1, FNBP1, FOS, FOSB, FOSL1, FOXM1, FOXRED2, FRAT1, FRAT2, FREM2, FRK, FRMD3, FRMPD3, FRRS1, FSBP, FTH1, FUT1, FYTTD1, FZD1, FZD4, FZD8, G0S2, G3BP1, GABARAPL1, GABPB2, GABRE, GALNT12, GALNT16, GALNT18, GARIN1A, GAS2, GATAD1, GATB, GBP1, GCH1, GCM1, GCNT1, GCOM1, GDF11, GDPD3, GDPD5, GFM1, GGCT, GGT5, GIT1, GK, GLI2, GLIPR2, GLIS3, GLO1, GLTP, GLYCTK, GMEB2, GMIP, GMNC, GNAI1, GNB1L, GNB4, GNG13, GNMT, GNPNAT1, GOLIM4, GOPC, GP6, GPC1, GPLD1, GPN3, GPR132, GPR137C, GPR155, GPR37, GPR68, GPRASP2, GPT2, GPX4, GPX7, GPX8, GRB14, GREB1L, GRIK4, GRIN2C, GRM1, GRSF1, GSDMB, GSDMC, GSTM3, GTF3C6, GTPBP4, GUCY1B1, GULP1, GXYLT2, H1-0, H2AC6, H2AJ, H2BC11, H2BC12, H2BC15, H2BC17, H2BC5, H4C1, H4C9, HABP4, HCAR1, HCAR2, HDAC6, HDGFL2, HDGFL3, HECW2, HERC5, HERC6, HERPUD1, HERPUD2, HES2, HFE, HGFAC, HHAT, HIC1, HIPK1, HIPK3, HK2, HLA-F, HMG20A, HMGA2, HMGCL, HMGCS1, HMGN2, HMOX1, HNF4G, HNRNPA2B1, HNRNPR, HOXA13, HPSE, HRH1, HSD17B7, HSPA4L, HSPA5, HSPG2, HYAL1, HYOU1, IBA57, ICMT, ID4, IDNK, IFFO1, IFFO2, IFI44, IFI44L, IFIH1, IFIT1, IFIT2, IFIT3, IFITM1, IFITM10, IFT52, IFT70A, IGFBP2, IGFBPL1, IGFN1, IGSF3, IGSF8, IL11, IL12A, IL15, IL17RD, IL18R1, IL1B, IL33R, IL4R, IL7, ILRUN, IMP3, IMPA2, ING4, INPP5F, INPP5K, INSIG1, INSIG2, IPO7, IQCE, IQGAP2, IRF1, ISCA1, ISOC1, ITGA2, ITGA2B, ITGA6, ITGB7, ITGBL1, ITPKC, JAG2, JARID2, JAZF1, JDP2, JOSD2, JPT2, KALRN, KANK3, KAT14, KAT6B, KAZALD1, KBTBD7, KCNAB1, KCNAB3, KCND1, KCNJ8, KCNMB4, KCNN4, KCNT1, KCP, KCTD11, KCTD12, KCTD14, KCTD19, KCTD3, KCTD4, KDM4D, KDM6B, KDR, KHK, KIAA0040, KIAA0513, KIAA0930, KIAA1217, KIDINS220, KIF13A, KIF1C, KIF3B, KIF9, KIRREL3, KLHDC3, KLHL31, KLHL4, KLHL42, KLRG1, KNL1, KPNA3, KRCC1, KREMEN1, KRT19, KRT86, KSR1, L3MBTL2, L3MBTL3, LACC1, LAMA1, LAMA5, LAMC2, LANCL3, LASP1NB, LAT, LBR, LENG9, LFNG, LGALS2, LGALS8, LGALSL, LGI2, LGMN, LGR4, LHFPL6, LHPP, LHX3, LILRA6, LIMD2, LIMK1, LIMS1, LLGL1, LLGL2, LLPH, LMCD1, LMO2, LMX1B, LNPEP, LONP1, LOXL1, LPAR2, LPIN1, LRATD1, LRCH3, LRGUK, LRIG1, LRRC20, LRRC23, LRRC56, LRRC71, LRRC75A, LRRC8A, LRRC8C, LRRK1, LRTM3, LRTOMT, LSAMP, LSM14B, LSM6, LSS, LTBP2, LUC7L2, LXN, LY6G5B, LYRM2, LZTS1, LZTS3, MACO1, MACROD1, MAFK, MAGEE1, MAGEH1, MAGT1, MAMDC2, MAOA, MAP1B, MAP2K4, MAP3K7, MAP3K8, MAP4, MAPKAP1, MAPRE3, MARCHF9, MARK4, MAST4, MATN2, MB21D2, MBOAT1, MC1R, MCC, MCL1, MCRIP2, MDM2, MED22, MED28, MEIOB, METTL15, MEX3A, MEX3D, MGAT3, MGAT5, MGAT5B, MGST2, MICB, MICU2, MIER1, MIGA1, MIMS1, MINDY2, MIOS, MIS18A, MKNK2, MLKL, MLLT3, MMAA, MMAB, MMRN2, MNX1, MOB3B, MPP4, MPP7, MPZ, MREG, MRPL13, MRPL17, MRPS16, MRPS35, MRS2, MSANTD1, MSH3, MSRB1, MT1X, MTA1, MTARC1, MTF1, MTFR2, MTIF2, MTLN, MTR, MTSS1, MTUS1, MTUS2, MUC6, MVD, MVK, MXD3, MXRA8, MYBL2, MYLK2, MYO1D, MYO1E, MYO1G, MYO6, MYORG, MYPOP, N4BP2, NAA30, NAALADL1, NACA, NACC1, NACC2, NANOS1, NAP1L3, NAP1L5, NAPG, NARF, NCF2, NCOA4, NDOR1, NDRG1, NDUFS4, NEB, NEDD1, NEK3, NEK4, NEK7, NEK9, NEMP1, NENF, NEUROG2, NFATC2, NFIC, NFKBIB, NFKBID, NGF, NHSL1, NIN, NINJ2, NKIRAS1, NLRP1, NLRP10, NLRP3, NMB, NMNAT1, NMRK1, NMT1, NOL4L, NOLC1, NOTCH3, NPR2, NPRL3, NPTN, NPTXR, NR4A2, NR6A1, NRARP, NRBP1, NRCAM, NRG1, NRG2, NRIP3, NRK, NT5C2, NTN1, NTN4, NTN5, NUAK2, NUDT14, NUDT15, NUDT2, NUP54, NUPR1, NUSAP1, NYAP2, OAS2, OAS3, OASL, OBSCN, OCIAD2, OGFOD3, OLAH, OLFML3, OMA1, ONECUT2, OOEP, OR2H2, ORAI2, ORC3, OSBPL10, OSCAR, OSGEPL1, OSR1, OTUD1, OTUD4, P2RY1, P2RY11, P2RY2, P2RY8, P3H4, P4HB, PABPC4L, PADI1, PAGE2B, PALLD, PALS1, PANX1, PANX2, PAPOLA, PAPPA, PAPPA2, PAPSS1, PAQR3, PAQR6, PARP11, PARP12, PARP14, PAX8, PCBD2, PCCB, PCDH15, PCDH17, PCDH7, PCDHB14, PCDHB2, PCDHGC5, PCIF1, PCK2, PCNX3, PCYOX1, PDCD1LG2, PDCD4, PDE12, PDGFB, PDGFD, PDZD2, PDZD7, PEDS1, PERP, PEX14, PEX6, PEX7, PFKFB2, PFN2, PGCKA1, PGR, PHC1, PHETA1, PHF10, PHF6, PHF7, PHGDH, PHKG1, PHLDA1, PHLDA3, PHTF2, PID1, PIGL, PIGO, PIGW, PILRB, PIP4K2B, PIP4K2C, PIP5K1C, PIR, PITX1, PJA1, PKIA, PKMYT1, PLA2G15, PLA2G4A, PLA2G6, PLAT, PLAU, PLB1, PLBD1, PLCD3, PLCG2, PLCH2, PLD3, PLD5, PLEKHA3, PLEKHG1, PLEKHJ1, PLEKHN1, PLGLB2, PLGRKT, PLIN1, PLSCR4, PLXDC1, PLXDC2, PLXNA2, PLXNC1, PM20D2, PNRC2, PODXL, PODXL2, POFUT4, POGLUT1, POLB, POLD2, POLI, POLR1F, POLR1H, POLR2D, POLR3D, POLR3GL, POM121, POM121C, POP5, POPDC3, POSTN, POU2F2, POU3F2, POU6F1, PPARA, PPARG, PPARGC1A, PPFIA2, PPFIA3, PPFIBP1, PPFIBP2, PPIF, PPIG, PPM1H, PPP1CC, PPP1R14C, PPP1R15B, PPP1R3G, PPP1R9A, PPP2CB, PPP6R2, PPT2, PRDM11, PRDM12, PRDX4, PRELID2, PRKCQ, PRLR, PROB1, PRPS2, PRRG1, PRRG2, PRRG4, PRRT1, PRSS12, PSKH1, PSMB10, PSMB9, PSMC1, PSMD10, PSPH, PSPN, PSTPIP2, PTBP3, PTCH1, PTGDR2, PTGFR, PTGFRN, PTGR1, PTK7, PTPN1, PTPN13, PTPN14, PTPN22, PTPN3, PTPRA, PTPRE, PUDP, PUS7, PXDC1, PYCR1, PYGM, PYY, R3HDM2, RAB11FIP1, RAB14, RAB20, RAB23, RAB38, RAB3B, RAB3D, RAB3IP, RAB5B, RAB6B, RABGGTA, RABL6, RAD54L, RAET1E, RAI2, RALA, RALB, RAPGEF1, RAPGEF3, RAPGEF5, RAPGEFL1, RAPSN, RASA2, RASA4, RASA4B, RASD1, RASGRF1, RASGRF2, RASSF10, RASSF2, RASSF5, RASSF8, RAVER2, RBBP9, RBCK1, RBFOX2, RBKS, RBM22, RBM24, RBM43, RCAN2, RCAN3, RCBTB2, RCSD1, RDH10, RDH12, RECQL4, REEP1, REEP2, REEP3, REL, RELL1, RETREG1, RFT1, RGL1, RGS14, RGS16, RGS19, RGS2, RGS5, RHBDD1, RHBDL1, RHOU, RHOV, RIBC2, RILPL2, RIMKLA, RIMS2, RIN1, RMND5A, RNASEL, RNASET2, RNF112, RNF122, RNF125, RNF139, RNF141, RNF150, RNF152, RNF38, RNF44, RNGTT, RNLS, ROBO1, ROBO4, ROCK1, ROR1, RPS24, RPS6KA2, RPS6KA5, RPS6KB2, RPUSD1, RRAGB, RRM1, RSPH3, RTKN2, RTL10, RTL5, RUFY2, RWDD3, RWDD4, RXYLT1, RYR2, S100A2, S1PR1, SAMD10, SAMD5, SAMD9, SAMD9L, SARM1, SASH1, SBK2, SC5D, SCAMP4, SCAND3, SCARF1, SCARF2, SCN1B, SCN9A, SCRN1, SCUBE3, SDS, SEC11A, SEC14L2, SEH1L, SELENOI, SELL, SEMA3A, SEMA3D, SEMA4F, SEMA6A, SEMA6C, SENP5, SEPHS2, SERINC5, SERPINA1, SERPINB2, SERPINF1, SERPINF2, SESTD1, SETD3, SFXN5, SGCB, SGK2, SH2D4B, SH3BGRL2, SH3GL1, SH3PXD2A, SH3PXD2B, SH3TC1, SH3TC2, SHC2, SHFL, SHISA2, SHOC1, SHTN1, SIAE, SIAH2, SIGIRR, SINHCAF, SIPA1L2, SKP2, SLC10A5, SLC12A2, SLC12A8, SLC15A3, SLC16A1, SLC16A13, SLC16A2, SLC16A6, SLC18B1, SLC1A1, SLC1A5, SLC25A15, SLC25A30, SLC25A4, SLC25A42, SLC25A46, SLC26A2, SLC27A3, SLC30A6, SLC35A5, SLC35B4, SLC35D1, SLC35D2, SLC35E3, SLC35F2, SLC35G1, SLC35G2, SLC36A1, SLC38A2, SLC39A1, SLC39A14, SLC39A4, SLC40A1, SLC44A5, SLC46A3, SLC48A1, SLC49A4, SLC4A4, SLC4A8, SLC51A, SLC5A11, SLC66A3, SLC67A2, SLC6A16, SLC7A1, SLC9A5, SLC9A6, SLC9C1, SLCO2B1, SLCO4C1, SMAD1, SMAD6, SMARCA4, SMC1B, SMG8, SMIM15, SMIM30, SMOX, SMPD1, SMPDL3A, SNAP25, SNAP91, SNN, SNRPB2, SNTB1, SOBP, SOCS1, SORL1, SP140, SP5, SPANXB1, SPATA32, SPATA6, SPC24, SPDYE12, SPDYE2, SPDYE3, SPDYE6, SPOCD1, SPP1, SPRING1, SPRYD7, SPSB1, SPTSSA, SPTY2D1, SRD5A1, SRPRA, SRRD, SRRM5, SRSF3, SS18L2, SSC5D, SSPN, ST3GAL5, STAC3, STC2, STING1, STK24, STK39, STK40, STMN3, STON2, STOX2, STRADA, STRN3, STX12, STX1B, STX4, STX5, STXBP5, STYXL1, SURF4, SVEP1, SWAP70, SWI5, SYBU, SYCE1L, SYNC, SYNE4, SYPL2, SYT16, SZRD1, SZT2, TAC4, TAF12, TAF4B, TAMALIN, TAP2, TARBP1, TARBP2, TARS1, TBC1D10B, TBC1D19, TBKBP1, TBL1XR1, TBX2, TC2N, TCAP, TCEA1, TCF12, TCF3, TCTN1, TCTN3, TDRD3, TERT, TEX15, TEX52, TFAP2C, TFCP2L1, TFE3, TFEC, TFRC, TGFA, TGFB1I1, TGFBR1, TGM1, THAP10, THAP2, THAP4, THAP6, THBD, THNSL1, THRB, THSD1, THSD4, TIE1, TIGAR, TIGD6, TIMM44, TINCR, TIPE1, TIPE3, TLCD2, TLN2, TLNRD1, TLR2, TLR3, TM4SF19, TMC4, TMC6, TMC8, TMCC3, TMEM115, TMEM123, TMEM127, TMEM129, TMEM144, TMEM158, TMEM167B, TMEM170B, TMEM171, TMEM175, TMEM185B, TMEM191C, TMEM221, TMEM223, TMEM245, TMEM25, TMEM255B, TMEM41A, TMEM45A, TMEM50B, TMEM51, TMEM53, TMEM87B, TMEM97, TMTC2, TMTC4, TMUB2, TMX3, TNFAIP3, TNFAIP8, TNFRSF13C, TNFRSF1B, TNFSF12, TNFSF18, TNIK, TNIP2, TNKS2, TNS1, TNS4, TNXB, TOMM34, TOR4A, TPK1, TPM4, TPPP3, TRABD, TRABD2A, TRAF1, TRAF3, TRAF7, TRANK1, TRAPPC6B, TRDMT1, TRIB3, TRIM21, TRIM25, TRIM66, TRIM73, TRIM74, TRIM8, TRIQK, TRNP1, TRPC1, TSC22D2, TSC22D3, TSC22D4, TSN, TSPAN12, TSPAN14, TSPAN3, TSPAN7, TSPOAP1, TSPYL1, TTC28, TTC39B, TTLL12, TTLL9, TTPA, TUBA1A, TUBAL3, TUBGCP3, TUSC1, TWF1, TXLNG, TXNDC15, TYRO3, TYSND1, UBA3, UBAP1L, UBE2D3, UBE2Z, UBQLN1, UBQLN2, UBXN11, UCN, UCP3, UEVLD, UGCG, UHMK1, ULK2, UNC13B, UPB1, UPK2, UQCRFS1, USP12, USP13, USP18, USP22, USP38, USP42, USP53, UTS2R, VAC14, VASH1, VAV1, VCL, VGLL3, VGLL4, VIPR1, VMA12, VPS26B, VPS37D, VPS54, VSIG10, VSTM1, VWA1, VWA5A, WARS2, WASF1, WBP1L, WDFY1, WDFY2, WDR31, WDR37, WDR43, WDR44, WDR45, WDR47, WDR89, WDR90, WDR97, WDTC1, WEE1, WFIKKN1, WNT3, XDH, XK, XRCC1, XRCC2, XRN2, XRRA1, YAP1, YARS1, YJEFN3, YTHDF1, YWHAB, ZBTB18, ZBTB22, ZBTB43, ZBTB47, ZBTB5, ZC2HC1A, ZC2HC1C, ZC3H12B, ZC3H3, ZC3H6, ZC3HAV1, ZCCHC2, ZCWPW1, ZDBF2, ZDHHC13, ZDHHC16, ZDHHC18, ZER1, ZFHX2, ZFHX3, ZFPM2, ZG16B, ZNF107, ZNF114, ZNF138, ZNF22, ZNF227, ZNF253, ZNF267, ZNF275, ZNF331, ZNF346, ZNF362, ZNF382, ZNF385A, ZNF41, ZNF415, ZNF417, ZNF442, ZNF483, ZNF486, ZNF547, ZNF585B, ZNF616, ZNF66, ZNF662, ZNF675, ZNF678, ZNF695, ZNF714, ZNF721, ZNF724, ZNF749, ZNF76, ZNF761, ZNF778, ZNF784, ZNF814, ZNF837, ZNF841, ZNF875, ZNF90, ZNF92, ZNF93, ZNHIT1, ZNHIT6, ZSCAN29
Column: mmc4.xls-Sheet1-Supplementary_Table_S3_Transcriptome_sequencing_detects_downstream_mRNA

Paper: PMC12648496
